Paper: PMC9287365
Source: Rummagene, which extracts columns of genes from supplementary tables. Genes are given as human symbols even where the study used another organism, and not in the table's order.

Column: mmc7.xlsx-Sheet1-Supplementary_Table_S1_Univariate_analysis_of_the_candidate_prognostic_genes_in_UC
Genes (8): MTHFD1L, KPNA2, RPN2, LRRC59, CLIC3, DHCR7, SCD, DSC2

Column: mmc8.xlsx-Sheet1-Unnamed_1
Genes (21): AURKA, KPNA2, ZBTB48, GARS1, DIAPH3, PGM3, GTF2IRD2, FAM219B, GTF2IRD2B, MTHFD2, PSMD12, PSMD2, RCOR3, SLC35B1, SLC31A1, SURF4, SSR3, UTP18, SHCBP1, SH2B1, MRPS23
